Paper: PMC11900506
Source: Rummagene, which extracts columns of genes from supplementary tables. Genes are given as human symbols even where the study used another organism, and not in the table's order.

Column: ijms-26-01987.nxml-Table_1-mRNAInformation
Genes (22): APOBEC3C, ARL6IP1, AS3MT, BOLA2, CMBL, CYFIP2, DDB2, DPYSL4, EML2, FBXO22, H2AC20, HRNR, HSPA4L, KPNA2, PLK1, PTGS2, RRM2B, SFN, TAP1, TM7SF2, TP53I3, ZNF385A
